Gene lists read by software from the paper's tables and supplementary files (Rummagene). Names were converted to human gene symbols, whatever the organism studied; row order is not kept.

Genes (259): ARHGEF16, UTP14A, FUS, MARS1, SMCO3, XDH, SFXN5, REEP2, SELENOF, ABCA3, PARP9, ZNF622, HCAR2, STT3A, ENPP2, IMP4, HMGCS1, CST3, SDC4, RPS6, DBI, GPR37, SPOCK2, KDM5A, AP3B1, SLC37A2, DIS3, ERMN, PHYHD1, CYSTM1, C1QB, FAS, LDB1, LAP3, BORCS5, MOBP, ITGB2, CRKL, PARP12, SMIM7, CTSZ, NEFL, CTPS1, HDHD5, USP34, FMO1, KRT222, TMED7, NDFIP2, RNF6, SRD5A3, MICALL2, TMEM38A, ZNF281, RNF2, LGI3, GAS6, MYDGF, HNRNPA0, PREB, NSMCE3, ZMAT2, HSD17B11, DDX54, SBDS, LCP1, IFIT2, CNBP, MPZL1, TMEM97, EBNA1BP2, ERO1A, PM20D2, AS3MT, COG2, AMBRA1, POLR3A, LUC7L3, ARL8B, CDC42EP2, PLEKHD1, ARPC1B, NFRKB, KMT2D, COPRS, ELK1, THBS4, AFAP1, NOVA1, RAD9A, ZCCHC8, MYO7A, GMDS, KIF13B, COL6A2, SOBP, USP10, PSMC4, PHF10, PECAM1, RORA, MCF2L, KIFAP3, CDC73, KTI12, ALAD, DHX34, GNE, RIGI, EIF4G1, CARS1, TBC1D9B, TSPAN3, CCNT1, EIF4G3, TIPE2, MKRN2, SLC44A1, ZNF512, STK10, NPLOC4, POLD3, CLSTN3, ANXA5, ZNF687, CTSL, PLK2, NTN3, LIG1, HHATL, ABCC3, SCHIP1, SEC31A, THUMPD2, STAT3, SEC22B, MAN1B1, RNF167, DFFA, LHFPL3, SQOR, PHF21A, MED9, SCD5, AHCYL2, TCN2, PTN, ACSS3, PRKAB1, RENBP, SNX1, DNAJB11, GSTM2, TIMCC, NKRF, CLDN11, GHDC, ICAM1, FDPS, CLIC4, CBX3, BCAS1, DAGLB, BAX, MRPS18A, ACBD3, PNN, HFE, QKI, EMILIN2, BAG2, ANAPC5, PLCE1, TVP23B, IFIT1, PDLIM5, COPB1, ARL2BP, NMT2, CKAP4, UCK2, DPY19L4, SAFB, PDIA5, ANXA3, FRMD8, S100A11, KIF16B, UFD1, PAXX, PRP4K, BLOC1S1, EEF1G, IRF2BP2, CLN8, TMEM143, GLT1D1, RFC4, HNRNPA3, SERINC1, KLHDC2, FCGR1A, NEU4, GJC2, FDFT1, MOB3B, SRSF9, PCBP4, MSN, SLC30A5, ARHGEF26, NEFH, MICALL1, TTC33, CELSR2, GATAD2A, SGPL1, DUSP15, EEF1D, S100A1, RAB32, DDX52, CFH, DUSP3, DNTTIP2, MAN2A1, IGHMBP2, NAPRT, IRF3, MATR3, DIPK2A, FAM120A, TMEM205, RPL15, PHLPP1, FOXRED1, SLC35H1, MIDEAS, PLEKHB1, SCLY, TXNDC12, CSDE1, FIP1L1, LAMC3, TLE2, APOE, RPL31, LACC1, SYNCRIP, HEXA, DNAJC18, S100B, TMEM63B, ZCCHC7, MAD1L1, SIRT2, RPA1, HS6ST1, BPTF
Column: ADVS-12-2409318-s002.xlsb-TableS20-Unnamed_10

Genes (167): CASD1, RNPC3, HNRNPM, CDC23, VAMP3, RPL10, BTF3L4, ELAVL4, DDOST, PRMT6, AZIN2, PSMD8, DPP3, RPS8, PCDHGA12, LEMD3, PSMA3, HMGB1, PCBP2, SRP68, UROD, PA2G4, TP53BP1, PSMA5, FKBP5, EHMT2, LMNA, EEF1B2, NACAD, R3HCC1L, TADA1, EBAG9, EMC1, SF3A3, EXTL2, CMBL, SIL1, NAGK, PAX7, SRSF10, ZRANB2, FUT8, UCHL3, KHDRBS1, CHMP1A, ATP13A1, DCK, CLN5, PBX3, DRG1, SP9, U2AF1L4, FAT1, NUP98, SRRM1, DPF2, RRAGB, SRF, VPS37C, AAAS, G3BP2, TOP1, PSMA4, CAMTA1, GALNT18, BRI3BP, PSIP1, BET1L, PLBD2, ACTR6, RAVER1, DNAJB12, CLEC16A, KDM5B, RBM18, RIC8A, ACOT8, HDAC8, ZFR, PAG1, ZC3H14, ARGLU1, PRDM2, TIGAR, CNOT6L, ALG13, FABP7, ZFR2, ARFGAP3, HDAC2, SPRYD7, LRPAP1, ADH5, SEC23A, CHD8, BAD, LRP11, KHSRP, BICRAL, CALR, PURB, FRYL, RPS14, SEC23B, SIGMAR1, MEIG1, NRSN2, SAP30L, RPL7, ACOT2, NR2C2, SAFB2, EDRF1, TMEM63A, ZC3HC1, SMC1A, CTDSPL2, PSMB2, ENDOU, SAP130, BRD4, DPY19L1, ERCC6, NUB1, HDAC1, CALU, CDV3, RBM25, DUSP28, RPUSD2, MYG1, CHAMP1, MTA3, SNRPA, CPEB2, RC3H2, DDX24, ERLIN2, RPL23A, UBL7, TERF2IP, GTF2F1, FAM169A, PRKRIP1, RBM27, PREPL, ERICH1, FAM168A, SCPEP1, RPL28, EEF1E1, ILF2, RPS12, DAZAP1, OSGEP, GOLM1, RASGRP3, SRP72, ELAVL3, TAF6L, SEC24C, RPL34, LIG3, CCNH, HNRNPU, GTPBP3, UBAP2L
Column: ADVS-12-2409318-s002.xlsb-TableS20-Unnamed_11

Genes (53): SGTB, CRYM, KRT72, GNB4, GCSH, ANKRD34A, ALB, VIP, PRDX2, TNXB, NAGA, XYLT1, TOR1A, TTR, RAB1B, FGB, TEX2, IGSF1, RAB25, RGMB, MRPL48, NDUFB8, PZP, FGG, GLO1, MAPK10, PLG, KRT77, TRAF6, LSS, HSD11B1, TMED1, HPX, YJEFN3, TMEM70, FGA, NNT, SEC63, GTF3C2, SLC4A1, UNC13B, GPD1L, TOM1L1, NHLRC3, KNG1, PPIA, CNTNAP3, ESD, KRT76, CCDC97, APOA1, PPM1H, OGA
Column: ADVS-12-2409318-s002.xlsb-TableS20-Unnamed_12

Genes (57): COMMD3, NPDC1, SLC38A12, SIKE1, UBA5, PCDHB7, ODAD2, KPTN, RRM2B, PEA15, POLR3H, RBFOX1, MOB3A, TPMT, PAM, TMEM219, SLC35A3, GNPTAB, SLIT2, MIF4GD, SKP1, PRPF3, STOML1, PDE12, MED24, EP400, SNRPB2, ATP11C, UFSP1, CDK4, NAXE, IGFBP6, TM9SF2, ITGA5, TPP1, RHOBTB3, DHX57, TSR3, TNFAIP6, TMEM209, ZNF574, WTAP, BLTP2, PCDHGB5, POT1, NMT1, HK3, SCG5, HMOX2, PUS10, PCDHB5, POLR3F, DZIP3, GFM1, RGL2, CHPT1, RAPGEF3
Column: ADVS-12-2409318-s002.xlsb-TableS20-Unnamed_13

Genes (171): GID4, ITFG2, USP24, ACTB, PAFAH2, DCAF11, HYPK, SNX21, APPL1, SLC12A6, ECPAS, RAC3, NDUFA1, SCG3, PDCD6IP, NFX1, PJA1, NDUFA6, PGBD5, HUWE1, MAPKAP1, RETREG2, PTPA, HGS, DNAJB2, ANKRD10, USP5, PHYHIPL, ZFP91, COQ7, STAT6, ANKRD13A, TECR, KHK, BDH1, SACM1L, CRYZL1, PHOSPHO1, KLHL18, UVRAG, RNPEP, TAF15, NOTCH1, EIF4A1, SLC29A1, ENOPH1, ACSS1, PJA2, NUDT18, KCTD12, ATP6V0C, SH3BGRL3, PCDH8, ADD3, ACADM, BRPF1, SULT4A1, SPP2, FN3KRP, UQCRQ, RSU1, THNSL1, ACAD8, MAT2B, GPAT3, STXBP6, UBE2V2, FCSK, BOLA3, FAM234B, THADA, NFKBIB, PRMT7, CMKLR1, IPCEF1, VTI1B, PRRC2A, GALK1, NUP153, UQCRFS1, SNX12, DNPEP, MMS19, SELENOT, FAM8A1, MAP2K2, ATP5MK, EMC4, BNIP3L, ACAA2, PGAP1, HMBS, EIF4B, ADK, PDCD4, URGCP, PCYOX1L, MATN4, UBE3C, LSM11, JPH4, DCC, UBA3, RPS18, FAM162A, LPIN1, SUGT1, MT-ND1, FAAP100, ARFIP2, PLIN3, AGL, GOLM2, PFDN2, CSNK1D, MDH2, PHB2, RPS21, LGI4, RAB39B, RPL8, HIVEP2, ASPSCR1, FGF1, PSMB1, ST13, ARSA, MAT2A, UBE2A, ELP6, UBE2D2, KBTBD7, FIS1, CANX, MCM3AP, RAB4B, SLC9A6, PRKCE, MOGS, NEU1, EIF4A2, DRD1, RAB4A, RPS10, DPH2, RPE, TECPR2, NADK2, CACNB4, SMYD5, S100A16, ALG6, MRPS9, PPM1E, COPS8, SIRAL2, PTPN11, TMEM43, THOP1, LENG8, ITGA7, KIFC2, ABHD16A, ZCRB1, RAB33A, ANXA6, SRPK2, CPLX2, AARS1, EIF2B4, MTMR9
Column: ADVS-12-2409318-s002.xlsb-TableS20-Unnamed_14

Genes (244): TSPYL5, FXYD6, FXYD1, DDX19B, HOOK3, SCN2B, AK7, MBP, ECSIT, CC2D2A, UQCRH, RYR2, GATD3, EGLN1, DENR, KPNA6, MRPL58, CFAP410, RIMKLA, DENND10, SLC39A7, STX7, SOD1, TRAF2, TUSC1, FGFR1OP2, GOLGA4, CORO1B, HOOK1, EIF2AK3, TMX3, IQCE, OGFOD3, CBFB, DCLK3, ZEB2, AKAP12, MTCL2, DUSP12, ENAH, DOCK10, LPCAT2, IFT172, POR, KLHL2, GIT1, SLC20A1, CRELD2, NDUFB11, SEPTIN10, IFT74, CASP3, TMEM115, ROCK1, PELO, CGREF1, MAP4K2, LYSMD2, EPB41L2, KCND2, PPFIA1, TIPE1, YWHAH, GFER, TMEM132A, SPCS1, PPP4C, DRP2, FBXO7, ASTN2, MARK2, PLD2, ATP7B, HMOX1, PANK1, KLHL26, CCDC88A, THNSL2, PRMT5, TOM1, MOSPD3, GAS2, KIF5B, TSPAN5, TPM3, FAM185A, SNAP23, SH3BP5, SLC4A2, TCEAL3, DBR1, PHACTR2, MAPK12, OBSL1, CLCC1, RASSF8, ODAD3, BEGAIN, TMX2, UBE2H, SLC39A4, TPGS1, ATP13A2, CD9, MEGF10, SLC23A2, KCNAB2, DTNA, SHF, EED, FAM20A, EMC3, PTGIS, ARPP21, PPP1R14C, SLC67A2, NUDCD1, NOL3, METTL14, SMAD9, ATE1, CEND1, SLC1A2, WNT4, HMGN5, ZFPL1, IL6ST, MT3, STOML2, BORCS6, SELENOO, ALG2, ACACB, IRS2, MOCS3, FBXW5, ITPA, TMCO6, RDH14, NAV1, APC, RIMS4, DLST, HCN4, CPLX3, FBF1, ZFYVE19, NAA10, PALM3, ATP2A3, GAP43, RPL22, SHROOM2, MITD1, EEA1, TMEM151B, PLCB3, SLC9A5, POLRMT, SCN3A, NHERF2, ODR4, CSRP1, TRIP12, AK5, APLP2, AAK1, DYNLL2, HSP90AA1, GRPEL1, CPT2, SYAP1, PRRC2C, MTARC2, CHRM2, ADAM17, IGFBP4, BTBD8, TPBGL, PRKAR1B, ITPRID2, EIF3C, OSBPL5, FA2H, GLIPR2, RIOK1, RGS19, NES, DMTF1, GPSM1, GSTCD, NF1, ABCF1, FAT4, RSPRY1, ENGASE, BOLA1, TTC4, WDPCP, CSMD2, FN1, PPP6R3, PEX11B, RAD21, CDC26, ADAT1, SMIM13, PKIG, PABPC1, TIPRL, FAH, WDFY2, UNC5B, DVL3, PFN2, SNN, WDR59, SQSTM1, GIGYF1, CRBN, BOD1, PEX12, CFAP36, ATP6V1G1, ZFAND6, AK3, KANK1, IDH2, ADPGK, HMG20A, FAM184B, PRR14, CHMP5, GATB, ANKRD24, SCAF11, MRRF, GGT1, LMBRD2, CEP162, BIRC2, TBCA, SHTN1, MYADM
Column: ADVS-12-2409318-s002.xlsb-TableS20-Unnamed_15

Genes (279): DHRS3, CAVIN1, NUDT19, RPS20, TFG, SERPINB8, TOMM22, YWHAB, ATXN2L, ZNF22, ADAM10, TBCB, PYCARD, SRPRA, LBH, FBXO28, XPC, OTUB1, RNF126, NOL4L, XPR1, FTL, PSMC1, ZDHHC13, LRIF1, TPM4, TNFAIP8, CCT2, SAP18, STAU1, LARP4, OTOF, RNF121, GRWD1, MATN2, ATCAY, ENTPD6, VAMP4, CDH5, CELF5, ITGAV, SIAE, ATP5F1E, MBD3, SYT5, TSPAN14, LSM7, HMGN1, VAPB, RPS15, PGRMC2, C1QC, TMF1, SNTB1, FTSJ3, PSMA2, PDIA4, PDGFRB, NSFL1C, PWP1, ZC3H15, AIMP2, RBM5, SNRPF, LPCAT3, HNRNPH1, UBE2Q2, RHBDF1, TRIM41, CRTC3, JADE2, MAN1C1, PSMA6, YBX1, NELL2, DHRS1, CTSB, REPS2, GOLGA5, MAP3K20, SS18L1, PRKCZ, P4HA1, ELAVL2, POLE3, PSMB9, MFGE8, NEFM, ELOB, BLVRB, GTF2E1, EFCAB14, RPL13, PPIL4, TMOD1, AGPS, EEF1AKMT1, SNX16, ACYP2, LASP1, CNPY2, CA8, PSMD14, JAM3, OPALIN, DPM1, BCLAF1, SLC1A4, RPL5, EDC4, MYH7B, TAF5L, MAVS, ABHD6, SLC35F1, GNAI3, EIF1, DERA, AVIL, SLC2A13, KLHL11, HNRNPLL, CCSAP, ZC3H18, SNW1, AASS, GOLGA2, SCAMP3, ARID4B, EIF5A2, PSMA1, PAIP1, BCL7B, PSMB4, COPB2, ADI1, INTS2, GSN, CHD3, PGM1, ABRAXAS1, CAMTA2, RPL22L1, ARCN1, CIAO1, PRRC2B, PSMD1, CD2BP2, ZCCHC17, ALDH16A1, CERS4, STAM2, TRAFD1, TXNDC15, ABCF2, PYM1, HMGB2, ALDOA, HSPA2, CRABP1, CCNDBP1, NUP35, RBL2, ATP6AP2, LEMD2, BAG1, ALG14, EIF4E, CCDC167, RWDD2B, VEZT, CNTNAP1, PAOX, TARS3, OTUD6B, TXNL1, QTRT1, PLEK, GOSR2, ARSG, ARL1, HNRNPL, FAM219A, SPAG7, SEMA6D, TBR1, AIMP1, SMPD4, NAE1, RSRC2, ECH1, PURA, ERAP1, ASF1A, DCXR, DUS3L, MFF, CHSY3, ARNT2, UNK, GBP7, TSPAN7, SYNM, U2SURP, PPIL1, NUP88, GDI2, GTF3C5, GOSR1, SP3, TDP2, ANKH, PCGF6, DRG2, SERBP1, RHBDD2, SEMA6B, GSPT1, AKAP7, ZNF385A, BACE1, CARNMT1, PLTP, HABP4, TOP3B, PTRHD1, TXLNA, RCN2, MSI2, SETD3, MAP9, RPL12, SATB1, SMYD4, PHF5A, FAM120C, MLEC, CLNS1A, EIF2S1, CLGN, LENG1, LRCH1, PPIL2, HSPA5, ERLEC1, ARFGEF1, GGA3, UPRT, TMSB4X, BTF3, CLIC6, ECHDC2, GLCE, NUDT10, CA14, SSR3, BPNT2, C1QBP, TCEA1, MGRN1, RRAGD, NAP1L1, UBE2J1, MPI, LSM1, SETD1A, FCGR2B, P4HTM, RBM14, GALNS, REXO1, EFNB3, CARNS1, OGN, DKK3, SPIN1, COPG1, KLHL36, GIGYF2
Column: ADVS-12-2409318-s002.xlsb-TableS20-Unnamed_16

Genes (90): COPS7B, FADS2, SAR1B, STX4, SH3PXD2B, ANKRD13D, GLUL, BBS1, CFAP52, USP9Y, MPPED2, EIF1AD, CYB5R4, EEF1A2, CSGALNACT2, IMPA1, PIN4, NDUFAF4, TSEN15, NOD1, HSPB6, BPGM, SPARCL1, RHPN2, ALS2CL, TMEM33, ZC3H13, ATXN2, UBE2R2, YIF1B, FMC1, MTCH1, ITIH1, GLRX2, SNX13, HMGCS2, LTN1, THEM6, FAIM, FOXP4, ZDHHC3, ADCY3, THRA, NAA20, TYW1, SLC66A2, MIOS, TTC39C, CP, VPS25, HSDL1, AARS2, RELN, RASGRF1, BRAT1, KDM4B, DHDH, LRRK2, DNAL1, EMC2, SLC7A11, SNX30, ATP2C1, LLGL1, FEM1B, EEF2, PDCL, CBL, HSPA12B, SARDH, YJU2, SZT2, PIGT, CPNE1, DIP2A, SMUG1, ACVR1, DDX19A, PTPN2, HEBP1, AK2, R3HCC1, DDX28, SNX15, TMEM237, NUDT3, ANKRD46, TTI2, PGP, GOLT1B
Column: ADVS-12-2409318-s002.xlsb-TableS20-Unnamed_17

Genes (107): ATP2A3, TAB3, COL6A3, TFB2M, STRIP1, TERF2IP, L2HGDH, FRS2, MB21D2, WDR82, DCUN1D2, AAGAB, CDH22, INPP5B, MINDY4, SLC25A33, ACSL4, COMMD6, DLD, PRELID3A, SELENON, TBCC, VMA12, AAR2, FASTKD4, RAB26, FSIP2, KCNIP2, EIF2B2, RAB18, CDH5, LAMC1, KCNT2, NKIRAS2, NADK, MINAR2, NUP133, UBE2J1, PHOSPHO2, GATD1, EIF2B1, TPP2, HSP90AA1, IFT20, CAPN6, NUP153, HCN4, VPS28, IPO13, ESYT2, UCKL1, LAMA1, TRIT1, MTMR1, ITIH3, RASGRF2, DNM1, ACY1, TAX1BP1, MOCS2, MCMBP, XKR4, TTYH3, NFAT5, DDX28, LPGAT1, TLN2, YME1L1, USP11, IFT56, CTTN, CETN2, KCNA2, RPS6KA1, LEMD2, MVB12A, MBTPS1, ADCK5, CP, R3HCC1, DPYS, RO60, POMP, JMJD4, SCAMP4, PAK4, ABTB3, HERC4, TOMM20, CALCRL, IMMT, AJM1, TAF5, PSMC2, WDR18, TRMT1, TSSC4, PTPN4, TRAPPC2L, RAB10, KCNIP1, MRPS2, GTPBP8, PNKD, STARD8, VMA22, ASPHD2
Column: ADVS-12-2409318-s002.xlsb-TableS21-Tabel_S21_List_of_proteins_in_the_modules_from_WGCNA_for_astrocytes

Genes (207): MRPS17, PRDM16, EPHA5, FHIP2B, CLDN12, PET117, SLC25A4, DCAKD, MYL6, GABBR1, LMBR1, IL1RAPL2, ENG, PAIP1, WDR45, ULK3, SDR39U1, CHRM3, IGFBP7, STK39, EFNB1, PPME1, RSL1D1, PDCD2, AKT1S1, PARS2, NAALAD2, ELOB, SEC11A, TFE3, LYPLAL1, PPM1J, ACTR3, KCNAB2, NIPAL3, GSTZ1, RPGR, WDR45B, PNKP, PDIA5, MRPL55, AIFM3, MRAS, CNOT4, KDM2A, WWP1, HCN3, CACNA1I, CYP4X1, PPAT, MIEF1, CLEC16A, PCDHB10, DMAC2L, MT-CO2, MRPS34, PSMD13, DAG1, GARNL3, SEPTIN6, RETREG3, ASPSCR1, LSM2, BAG2, ITM2A, HSPBAP1, SLC1A2, ITCH, RHEB, NENF, MTIF3, FXN, ABCF2, SLC30A10, UBXN8, CPNE9, OSBP2, HERPUD2, CRHBP, PODXL, NAA50, POLR1C, ACSL1, MCUB, WNK2, NUP160, PCDHAC2, FSD1L, PDCD6, YJEFN3, MICU1, GNG13, LETM1, RPL29, AP1S1, CSNK1G3, DCUN1D3, MRM1, KCNA6, BPNT1, CCM2, GUF1, TKTL2, YKT6, MON1B, DAP3, MRPL12, GRID2, SHISA9, OTUD7A, PSMC5, INTS13, IMMP2L, PRG4, ARF6, SH3GLB1, GSTT2, CPNE4, PPP1R3G, OTUD4, ARL15, PHF21B, SLC25A24, LAMTOR5, ATP5MJ, RWDD4, KPNA1, UBTD2, PRKCI, MATN2, SDHC, CA3, PVALB, NXPH1, COX7A1, RALGAPA1, RNASEL, RAB8B, NRP1, SLC39A10, TRAF6, PXMP4, TPI1, PARG, CDC34, STK24, ZNRD2, SLC5A6, NARS2, PLEKHA6, USP12, DNAJB1, PRKG1, PCP4L1, LSM7, FCGRT, MTFMT, SLC25A35, SPAST, GLO1, DDX25, BIRC2, CAMSAP1, STRN4, TOMM22, HARS1, KATNB1, C2CD5, PRDM10, SLC25A40, LRRC24, AP1G1, WNK3, TMEM14C, RGS20, LRRN1, CPTP, SYT17, IP6K1, LRRC20, CAMLG, SERPINI1, SEPTIN5, NDUFA11, ASAP2, ISCA1, MAP2K5, ATXN3, OGFRL1, RUNDC1, PPID, LY75, GTPBP1, RTN1, EXOC1, FBXO44, EIF3M, METTL9, SDR42E1, SHISA4, NID1, GLCCI1, SNF8, SPHK1, PTDSS2, BFAR, HDDC2
Column: ADVS-12-2409318-s002.xlsb-TableS21-Unnamed_1

Genes (236): FARSB, THNSL1, MANEAL, HEATR6, ALDH1B1, ACTR1A, PGAP1, TRMU, RBM15B, SHD, SLC22A6, DNAL1, CAMSAP2, FAM20B, CTR9, DNAJC4, CDK5, PM20D2, CHIC2, HEBP1, BLTP3A, SEC31A, CNNM3, TTC3, SH3RF1, AGAP1, LRRC8D, IQGAP2, YTHDC2, COL18A1, FAM32A, CHML, SYT9, ERCC2, HSD11B1, BOK, COCH, ANKRD34B, EMX1, LRRTM1, KRT222, ISLR2, KHNYN, XPNPEP3, IRS2, RAPGEF6, ABLIM3, KPNA2, TPH2, USP32, PPP2R5D, LRRTM3, MED31, HNRNPD, AGBL4, SIN3B, PTP4A3, DHX8, STAM, TUBA8, NMT2, TTC39B, HACE1, CDK5R1, DCUN1D4, OSBPL8, RRN3, BPNT2, MAP3K5, NELFCD, SLC27A3, UROD, ABHD17B, PPIL6, ATG5, RMND5A, POLR2C, PELP1, ARMH3, H2AC20, TESK1, CAMSAP3, ESD, NFIX, GEMIN5, SLC25A38, LRFN4, TANC2, SYTL4, SSH1, TUBB1, BCKDHB, SSH2, NUP107, TTC4, TDRP, WDR26, TINAGL1, NANP, TADA2B, FAM171B, AP2M1, ATP2B3, CMIP, PRKCZ, SRCAP, VPS53, SYNPR, RNF14, RMND1, SRSF11, RASGEF1A, SACS, KATNAL1, RPS6KA5, HAP1, BRCC3, PRPF38A, GUCY1A2, DDX1, IRS1, HOOK1, MIMS1, LAS1L, FBXL17, FKBP10, EPN3, HPRT1, MARK3, GUCY1B1, RBSN, CCT6A, NOSIP, IQSEC3, MFHAS1, CASD1, PAPOLA, DCTN3, GRIK3, RSPH4A, CDR2L, CCT5, SEPHS1, GRIP2, CNOT10, ADRM1, KCTD4, PPP2R5C, PDZD2, MED6, ITIH1, CNOT1, OS9, GPSM2, DCAF12L2, NAPEPLD, GNL3, PAK5, HMBOX1, CHRNA4, TMEM41A, DDX39A, GID8, LZTS1, CCDC25, GLYR1, NAA35, INTS10, GABRA5, SH3BP4, CNOT9, NUP98, HCN1, ATP5MG, ERLEC1, CASQ2, ETNPPL, BMI1, PPIP5K1, GFOD1, NEURL1, KDM4B, CD38, CWC27, PLXNC1, SYT3, RPS13, DCP2, RABGEF1, CCDC97, NGLY1, CD276, ARMC10, ARL5B, DDX20, RIN1, MAP9, MTMR7, TTC38, SAAL1, MATN1, DZIP3, DDX41, LRFN2, RAB3B, EFR3A, XRN1, CISD2, SAFB2, RPL7, SYMPK, PTPA, NDOR1, ACTL6A, TGFB1I1, POLDIP3, ARHGAP20, FBXO42, COL4A2, AP3M2, NRBP1, DCK, NCBP1, NAA15, PALMD, SPATA2, NXF1, RING1, ANKS1B, GTF3C3, CDC50A, SIPA1L3, NAV3, NARF, OPA3, CRB2
Column: ADVS-12-2409318-s002.xlsb-TableS21-Unnamed_2

Genes (41): UVRAG, TARDBP, NEO1, MAP2K1, EFHD2, CADPS2, ZWINT, AK1, DHX9, KIFAP3, CORO2B, TUBA4A, HNRNPU, CNKSR2, INPP4A, PRRC2C, THRA, GFM1, GLCE, SHROOM2, ELAVL3, NCKIPSD, TTC33, OARD1, ACVR1C, RANBP2, DMTN, PCBP1, PPP1CC, MAEA, SYNGR3, ARPC5, EXOSC10, TOMM70, HNRNPL, FUS, CAMK1, ABLIM1, CAMKK1, PSMD1, GABRD
Column: ADVS-12-2409318-s002.xlsb-TableS21-Unnamed_3

Genes (42): MAP2K7, MBNL2, ATRX, FARSA, SMAP2, PAFAH1B2, RAI1, RAB3GAP2, DDX5, FYTTD1, PDS5B, NOCT, DHX38, DMXL2, MAP4K3, U2SURP, LYPLA2, HNRNPM, RGS7BP, NRXN3, NUDT5, CYTH1, ARPC3, RAPH1, CNNM1, XPO7, EIF4E2, NFS1, FOXK1, NDUFA8, TFCP2, SLC32A1, LHFPL3, ANKRD63, METTL1, C2CD2L, ARMC8, RIMBP2, RFK, ERCC3, NRAS, HIRA
Column: ADVS-12-2409318-s002.xlsb-TableS21-Unnamed_4

Genes (200): MAP3K9, PTBP2, FLAD1, PHF2, DNAJC10, SNU13, CAAP1, FHIP1B, LONRF2, CNTN5, PCDHA11, QSOX2, HNRNPAB, PLRG1, TNIK, KALRN, ATP2B2, BMAL1, ARHGAP6, THOC3, BAZ1B, EFTUD2, SLC25A14, TFB1M, NFIC, SOD2, RASA1, TAF9B, WDR4, GTF2I, DAZAP1, TOX4, KRT8, PGS1, UBE2M, LRRC73, RAPGEFL1, KDM1A, VWA5B2, NMNAT1, KIF17, GMEB1, KLHL2, AOC3, GNL1, COX15, RTL1, CTNNBL1, POGZ, UQCR10, CSNK1E, CSMD3, POU3F3, RALYL, ANKRD49, USP13, RAB25, CDK18, AIMP2, NEXN, TUBB, FPGT, PPWD1, WDR41, STN1, RFX1, CYP2S1, SMU1, CDKN2AIP, ROBO4, ROBO1, WRNIP1, SMS, STAG1, LSM3, SSRP1, PBRM1, TBPL1, DCPS, ERICH1, TRMT5, ATPAF1, SLC39A7, CMTR1, PPP4R3A, MTA3, YOD1, UBFD1, TOP2B, BAIAP3, IRF2BP1, PHC3, PHF6, EIF5A, SYT6, GNE, SF3B6, SOX5, PEX19, CPSF2, TNPO3, NSD3, GRM4, RPP38, MRTFB, CCNK, FAM168A, CIT, PRPF38B, TLK1, SMARCA5, CBX3, NT5E, USP38, LMTK1, TCAF1, TBK1, LRRC7, DHX57, R3HDM1, ZMIZ1, SYNDIG1, MSH2, UBE3C, NELFB, AP3S1, HNRNPDL, CDK19, PRPF8, ARID4B, NSUN2, EP300, FTO, TRMT2A, SMC1A, SPIN1, DNMT1, DNAJC19, PTPRN2, SUGP2, LEMD3, LSM14B, TRPC5, SLC25A19, ZMYM4, STK38L, PCDHGA7, AKR1E2, UBAP2, RAPGEF5, ZFTRAF1, MPP1, BAG4, HDAC5, SMARCAL1, TBC1D1, RPRD2, ISYNA1, QRICH1, SCPEP1, CA1, TNFRSF21, U2AF2, RCOR1, BRD1, IK, CSTF3, RAB5B, HMCN1, TRIO, PNMA8B, TMEM130, ATXN1, KHDRBS3, MEN1, PABPC4, RAPGEF4, TRO, ZNF668, CEP41, ZNF148, CHAMP1, PEF1, SERPINB8, SEC23A, STRBP, USP22, FEN1, MTA1, PRPF31, YEATS4, FLRT3, MAST1, NCOA7, GTF2B, SYNJ1, DNAJC15, MTREX, FAM193A, S1PR5
Column: ADVS-12-2409318-s002.xlsb-TableS21-Unnamed_5

Genes (348): EFNB2, PRKCH, TFIP11, HYPK, NOL9, ALDH1A2, SELENOM, EPHA7, SEMA4A, MAGEE2, LUM, TSPOAP1, ELMOD1, C3, DNM3, NECAB1, NR2C2, EWSR1, SNRK, FGG, ATXN1L, NAPG, ATP6V0D1, DUSP14, PLXND1, PCDH19, TMEM178B, LANCL3, ABCC8, RBM42, KCNK4, SLC7A8, PANX2, CDC40, CXXC1, SYT1, PRPF40B, MTCH2, EPPK1, MAGI3, REPS2, ACSS2, HDGFL2, MFSD6, PCBD1, MOB2, COG1, DBH, SCAF4, TBC1D13, NDUFS5, OSBPL6, PMM1, PSD3, SYT12, EXOC2, TACR1, CPNE5, AMER2, SNX11, SHANK3, LRRTM4, TTR, MAL2, MAP7D2, GFRA2, BSDC1, LINGO2, PRPH, RTN4RL1, NT5DC3, BRMS1L, SRSF4, ZCCHC17, TBC1D24, TOR1B, LRFN1, ARHGAP44, DGAT1, TUBA1C, FH, SNRNP40, TMEM18, GGA3, GPHN, ATP6AP2, MORF4L1, CNRIP1, SAMD14, PPM1K, UBQLN4, EFR3B, RGS7, PRKCG, WHRN, NCALD, GRM8, AASDHPPT, SHANK1, POFUT2, GALE, METTL3, APOA1, GPD1L, CNTN6, SETD7, ADRA1B, PRRT2, BGN, TPGS2, ARHGAP1, SLC35F3, TTC9, DENR, RTF1, CA4, CSNK2A2, PPP2R5B, HRG, FBLN1, NDUFAF2, SSB, FGA, ATP6V1H, MAGI2, ADGRF5, TTC9B, ABI1, GRM2, FABP3, FBXL16, PDPK1, SEPTIN4, USP7, TIMCC, GPR158, DDX47, CBARP, FAF1, FLCN, INPP5J, CNR1, TUSC2, KCNAB1, DIRAS1, CHL1, DEPTOR, AKAP8, UBP1, AMIGO2, GNG7, MAPRE3, ACTR8, CACNA2D2, DNAJC8, BCL2L1, DOHH, SMAD4, WDR36, MAPK10, SH2D5, ARFIP2, KCTD16, EPHB3, PHIP, DAPK3, RILPL1, SF3A2, RAB39B, NIPBL, HPX, MIMS2, VWA1, SLC6A2, SQLE, DBR1, DIABLO, RAP2B, GRIA2, GPX3, MAP3K10, CDK7, NRCAM, MAPK8, DCN, TSPAN9, CHD2, NPTX2, TRIM9, MT-ATP8, NCDN, CDA, PIK3R2, PZP, TBL1X, CPOX, FKBP7, DDX17, TSPAN18, TUBGCP2, VLDLR, SLC6A4, PRKG2, VILL, LIFR, CPNE7, COL15A1, HDAC11, UBAC1, CDH10, IMPDH2, BRK1, GAREM1, PLPPR2, SLC25A42, PSMC4, TPD52L1, WDR7, FGB, RBM25, ACIN1, PAXBP1, PTMS, GPC4, KCNB1, FIBP, WRAP53, GGPS1, TARS3, DHPS, OLFM3, PSMA4, CDK16, C11orf68, INPP5A, RALBP1, NXPH3, NIPSNAP1, SDHD, DNAJC27, JMJD6, PRRT3, ICAM2, TIMM10B, CDH6, SMNDC1, GAD1, RFX3, MACROH2A1, RTN2, SLC4A1, PFDN6, KIRREL3, CASTOR2, ARHGEF9, SH2B1, TMEM68, MAP2K4, TAMALIN, MATK, CNTNAP3, WASF3, FAM234B, RAB3IP, ENOPH1, MSRB2, MACIR, STMN3, UBXN7, ACTR5, HCCS, COIL, NDUFAF4, GNAQ, SMIM12, AGAP2, LGI1, RAB3C, CDH12, SYP, CD36, CELF2, CDH9, SEZ6, TMEM260, ZC3H13, POMGNT2, ST3GAL3, MTHFSD, PROM1, SVOP, VPS9D1, CCT2, MAD2L1BP, SLITRK3, NAB2, HECW2, MARK4, SEPHS2, DAPK2, CABP1, WDR5, COQ10A, ARC, CHERP, GNA11, BOD1, NR3C1, SFSWAP, BCHE, NNT, TRNT1, SETD1A, ROGDI, RPL19, TRHR, FAAH, PLG, SLC6A5, SMPD1, FAM114A2, SGTA, RPL17, NDUFB7, UBR5, TBP, LPIN2, PDE4D, RAB11FIP2, LYRM7, ALB, NCS1, MARK1, AKT3, RALGPS2, DFFA, PIP5K1A, ERGIC1, DDX46, SCAMP5, AMIGO1, TIMM23, FRS3, POMK, JOSD1, SLC25A46, TIMM22, H2BC21
Column: ADVS-12-2409318-s002.xlsb-TableS21-Unnamed_6

Genes (182): ERO1A, SYTL5, MPPED2, LYSMD1, FBXO31, ALG9, RASD2, PTK2, IDH3A, MAP1LC3B, EPS15L1, UBE2R2, FAHD1, AKR1A1, SLC15A2, RBM8A, SLC5A7, PPP2R2C, GET4, STAU2, LGALSL, INSR, FMOD, ARF5, SKIC8, CARM1, PTPRG, CSE1L, SPRYD4, ATP5F1C, CA10, PRUNE1, ST8SIA3, POLB, DOC2B, RPL23A, FGF12, CYCS, UBE2O, PES1, CACNA2D3, KSR1, PGAM2, RPS6KB2, CAMKK2, NFU1, CORO2A, THOP1, EXOSC8, ELOC, RWDD2A, PRDX5, STRN, TFG, NAA10, NPTXR, DCTN4, SIRAL2, TPRG1L, PPP1R2, RPRD1B, ZNF483, STIM2, PGRMC1, TTPAL, ATP6AP1, RALY, HSPA4L, MAPK11, NDUFB6, SLC25A23, SLC6A3, CLDN1, ARL5A, KRT17, FAIM, RAB27B, TAOK3, GPS2, CRPPA, APBB1, RRAS2, RPS16, ADAM23, AUH, TMEM263, CDC27, SHF, ELAVL4, CAB39, ACTB, TRAPPC1, SLITRK1, HAX1, NKIRAS1, FN3K, PLXNA3, C5, CPEB4, VDAC3, GLRX2, RERG, ARID1B, SLC9A1, RASSF5, COQ6, FDFT1, TOM1L2, DDC, DEK, LRFN5, SLC4A1AP, LMLN, ABHD11, NTNG1, VPS51, TUSC3, PITPNC1, CALB2, TUBB4B, METTL16, ADAR, LAYN, LUC7L, XPNPEP1, SKP1, PRPF40A, HDAC2, MAPRE2, PSMB11, TUBG1, DDI2, MUL1, SV2C, RNF150, NASP, GPI, MOGS, IWS1, SMARCD3, ERP44, TYRO3, XPC, PKNOX1, MAP1LC3A, PBX3, PCSK2, CELF4, FOXP1, CADM1, ARNT2, CRELD1, NDUFS8, GLRX, RGS6, GGCT, RGS12, PDE8A, B3GALNT1, EIF3L, ATAT1, CCAR1, EI24, NCOA2, UNC13C, HAPLN3, FOXK2, GSDME, ACTL6B, RPL15, RAP1GAP, RPL27A, SRSF5, MTFP1, GET3, GNB2, BAZ2A, SULT4A1, STAC2, SMYD5, AVL9, CHMP7
Column: ADVS-12-2409318-s002.xlsb-TableS21-Unnamed_7

Genes (63): MTMR6, CDK4, ANKRD33B, ADGRE5, LETMD1, PDHX, TRIP10, TRIM67, CNPY2, LRTM2, PREB, SLC25A1, TUBB6, MERTK, ISG15, PLPP1, GNG12, ADAM17, PON2, PCCA, MEMO1, ST3GAL2, PLSCR1, DES, TAX1BP3, CMBL, HDHD3, SNPH, NGEF, MAP2K2, SCGN, VPS33A, CASP3, NAT8, PCYOX1, HACD3, COPZ1, ERLIN2, PYCR2, DENND3, BLMH, ALAD, SLC25A16, MRPL15, SLC9A2, S100A5, RAB33B, SAR1B, GPC5, MARCKSL1, SLC6A8, RINT1, OMA1, CYB5A, FMO1, PTGES3, PTRHD1, GSS, EEF1D, LARP4B, TMEM65, ITGA7, RUFY3
Column: ADVS-12-2409318-s002.xlsb-TableS21-Unnamed_8

Genes (157): MAVS, APCDD1, RTN4IP1, SYT13, FN3KRP, CASC3, FOXRED1, NYAP1, PDP1, TTC17, SIKE1, NEMP1, AGRN, DOK7, AP4S1, BTD, ARHGEF6, HSD17B7, ASS1, CDH7, ARHGEF25, C1GALT1, SDF2L1, UBR3, GRID1, MBD2, GAB1, SOS2, SLC24A3, KIF21B, TNS2, PSTK, GPAT4, MAP4, CARNS1, DAB1, F8A1, INPP4B, SCRN2, NECTIN3, ASPHD1, COPG1, URI1, ACSL5, COG6, GORAB, TMEM161B, SYPL1, GAB2, MPZL1, ARHGAP42, FRZB, PLP2, PATL1, AAMDC, EIF6, APIP, RBKS, USP54, ANKRD50, GLA, MAP6D1, QSOX1, MIPEP, FN1, AHCYL2, CYC1, FDPS, AGPS, TBC1D4, NMD3, XRCC6, MINDY1, SPCS1, NCOR1, CHMP3, BICD2, DGKE, GALNT11, UBR2, NSUN4, HSCB, SNX3, QTRT1, RARS1, BCL10, COG8, NT5C3B, UTRN, DNAJC30, GOSR1, NDC1, COMMD8, LSS, CAV1, EMC1, TMF1, RASIP1, TMTC3, PIK3CB, NAV1, TANGO6, ESYT1, RHOBTB2, PRMT9, OSBPL3, PLOD1, ECHDC2, CLPTM1L, DIP2A, ARB2A, GDE1, TPM1, ABCC5, BCAP31, GNPAT, XPR1, ATG2A, MRPS6, MYCBP2, MTERF2, UACA, OTUD7B, TMCC2, MYDGF, RNF31, POLRMT, DYNC2I2, DNAJC9, MOB1B, CABLES2, RAB33A, SEH1L, EXD2, KCND3, SRPRB, CC2D1A, CLIC6, CLPTM1, PARD3, MOV10, MYO18A, RPP30, ERC1, NT5DC2, ECH1, SHMT1, RBFA, TRIM65, PARVA, GNL3L, BBS2, PRMT3, NUP62, WARS2, COASY, PLEKHA2
Column: ADVS-12-2409318-s002.xlsb-TableS21-Unnamed_9

Paper: PMC12120748 (part 5 of 10)
